Gene lists read by software from the paper's tables and supplementary files (Rummagene). Names were converted to human gene symbols, whatever the organism studied; row order is not kept.

Genes (19): BMP4 CHD3 FGF4 FGF5 GAPDH HDAC1 HDAC2 KLF4 KRT8 MBD3 MTA1 NANOG NR0B1 PAX6 POU5F1 SOX17 SOX2 TBXT TNNT2
Column: 41420_2022_Article_1131.nxml--Gene_symbol
Caption: was extracted from mES with Trizol reagent (T9424). Reverse transcription reactions were performed with **1**  Sequences of primers used for qRT-PCRNANOGOCT4C-MYCSOX2FGF4NROB1REX1KLF4FGF5TCK8BMP4DESMINPAX6SOX17cTnTHDAC1HDAC2MBD3MTA1CHD3RbAP46RbAP48DOC1P66αP66βGAPDH

Paper: PMC9343426
